Gene lists read by software from the paper's tables and supplementary files (Rummagene). Names were converted to human gene symbols, whatever the organism studied; row order is not kept.

Genes (10): ATP8B4, DMXL2, GPNMB, HMGXB3, KDM5B, MORC3, OSBPL1A, PICALM, PSPC1, SLC5A10
Column: viruses-17-01307.nxml-Table_2-Gene_Name

Paper: PMC12567601
